Paper: PMC9512539
Gene lists read by software from the paper's tables and supplementary files (Rummagene). Names were converted to human gene symbols, whatever the organism studied; row order is not kept.

Column: jir-15-5491.nxml--Gene_Name
Caption: cells of patients in the injury stage compared to patients in the recovery stage (**Table 3**)  Down-Regulated mRNA Targets Identified from the Next-Generation Sequencing Analysis in the Injury Samples Compared to Those in the Recovery SamplesBTNL9H3C15H3C14PRSS50SLED1LRRN3MZB1PDE9AC10orf10NOGCCL4L2PRRT2PDGFRAELK2APBIVM-ERCC5TUBB2ATNFRSF17SEC14L2CACNG6ACHECRACDMYBL2PCSK1NE2F1NPAS2PARM1SLC22A17PCYT1BCHCHD6ALOX15LANCL3SEC14L5LAMP5PARD3ADGRB1ACSL6SIRPGBMP6MMDEGFCTLA4MYLKAFAP1L2OLFM2GP5GNG11TUBB1AMIGO2CAVIN2BEX3ENO2TAL1LTBP1GRAP2ANKHGNB5MSI2AEN
Genes (56): PCSK1N SLC22A17 TUBB2A GP5 LAMP5 BTNL9 MSI2 BMP6 CACNG6 MYBL2 PRRT2 TAL1 PDE9A CRACD DEPP1 AMIGO2 PARM1 GNB5 LTBP1 NOG TNFRSF17 H3C15 H3C14 CCL4L2 AEN CHCHD6 AFAP1L2 GRAP2 SEC14L2 OLFM2 MZB1 E2F1 PCYT1B ALOX15 SEC14L5 PRSS50 GNG11 ACSL6 BEX3 LANCL3 NPAS2 PARD3 SIRPG EGF ACHE CAVIN2 CTLA4 MYLK TUBB1 PDGFRA ANKH LRRN3 ADGRB1 BIVM-ERCC5 MMD ENO2
